Paper: PMC13588506 (part 2 of 2)
Source: Rummagene, which extracts columns of genes from supplementary tables. Genes are given as human symbols even where the study used another organism, and not in the table's order.

Column: ppat.1014573.s016.xlsx-ASFVvsMock_E-Gene_name
Genes (1155): AAAS, AARS2, ABCA3, ABCB1, ABCB10, ABCB6, ABCB7, ABCB8, ABCC1, ABCC10, ABCC3, ABCC4, ABCC5, ABCD4, ABHD17A, ACADS, ACADSB, ACAN, ACIN1, ACOD1, ACOT8, ACP2, ACP4, ACP6, ACSL4, ACSS1, ACSS2, ACTR2, ACVRL1, ADA2, ADAM10, ADAM15, ADAM28, ADCY1, ADCY4, ADCY5, ADCY7, ADD1, ADGRE1, ADGRE5, ADISSP, ADK, ADSS2, AFG3L2, AGA, AGER, AGPS, AHI1, AHNAK2, AIFM1, AIFM2, AK4, ALCAM, ALDH3B1, ALDOC, ALOX15, ALPL, ANKRD10, ANKRD44, ANPEP, ANTXR2, ANXA6, AOAH, AP1S3, API5, APOB, APOO, APOOL, AQP3, ARFIP1, ARHGEF11, ARHGEF18, ARL8B, ARMC10, ARRDC3, ARRDC4, ARSA, ARSB, ASAH1, ASCC3, ASMTL, ASPG, ASPH, ATAD1, ATAD3A, ATIC, ATOX1, ATP10A, ATP11A, ATP11C, ATP13A2, ATP1A1, ATP1A2, ATP1A4, ATP1B1, ATP1B3, ATP2B1, ATP2B3, ATP2B4, ATP5F1A, ATP5F1B, ATP5F1C, ATP5F1D, ATP5ME, ATP5MF, ATP5MG, ATP5MK, ATP5PB, ATP5PD, ATP5PF, ATP5PO, ATP6AP1, ATP6V0A1, ATP6V0D1, ATP6V1B2, ATP6V1C1, ATP6V1D, ATP6V1E1, ATP6V1G3, ATP8B4, ATXN2L, B3GNT3, B4GALT1, BABAM1, BABAM2, BAG1, BAG5, BAK1, BASP1, BCKDK, BCL2A1, BCL2L12, BCL2L13, BDH1, BGN, BICD2, BLTP1, BMPR2, BORCS6, BORCS7, BRCC3, BRD4, BRK1, BUD23, C1GALT1, C4A, C5, C5AR1, C9orf72, CALCOCO2, CALHM2, CALHM6, CALM3, CAMKK1, CANT1, CAPRIN1, CAPZB, CARD19, CARHSP1, CARS2, CASK, CASP10, CASP8, CBFB, CCDC134, CCDC167, CCDC51, CCDC90B, CCT2, CD14, CD177, CD180, CD2, CD200R1, CD274, CD36, CD38, CD40, CD44, CD47, CD48, CD6, CD63, CD72, CD74, CD81, CD84, CD9, CDC50A, CDK5RAP1, CDSN, CEBPB, CEBPZOS, CELF2, CGAS, CHCHD3, CHCHD6, CHDH, CHMP3, CHMP7, CHP1, CHPT1, CLCN6, CLCN7, CLEC2D, CLEC4E, CLEC5A, CLN5, CLPP, CLPX, CMC2, CMPK1, CMPK2, CMTM6, CMTR1, CNNM3, CNNM4, CNRIP1, COA3, COL6A1, COL6A3, COPE, COPS8, COPZ1, COX14, COX17, COX4I1, COX5A, COX5B, COX6B1, COX6C, COX7A1, COX7A2L, CPM, CPNE2, CPOX, CPPED1, CPQ, CREG1, CRYAB, CRYBG1, CSF1, CSF1R, CSF2RA, CSNK1G3, CTDSP1, CTDSPL2, CTSA, CTSB, CTSD, CTSF, CTSK, CTSL, CTSS, CTSV, CTSZ, CTTNBP2NL, CXCL8, CYB561A3, CYBA, CYBB, CYBRD1, CYC1, CYP1B1, CYP27B1, CYP7A1, DAAM1, DAGLB, DAP3, DBT, DCTN4, DCTN6, DCUN1D3, DDT, DDX19A, DDX3X, DEGS1, DENND10, DENND5A, DERPC, DGCR6L, DHFR, DHRS11, DHRS7B, DHX30, DHX36, DIPK2A, DIS3, DLAT, DNAJA3, DNAJB14, DNAJC11, DNAJC3, DNAJC5, DNAJC7, DNASE1L1, DNASE2, DNM2, DOHH, DPP7, DPY30, DR1, DRAM2, DRG1, DSP, DTNBP1, DUSP12, DYNC1LI2, DYNLRB1, DYNLT3, ECH1, ECM1, EDEM1, EDN1, EED, EEF1AKMT1, EEF1B2, EEF1D, EEF1E1, EEPD1, EFR3A, EHD2, EIF1, EIF3C, EIF3H, EIF3K, EIF4A3, EMC2, ENOPH1, ENPP1, ENPP4, ENPP6, ENTPD1, EPB41L2, EPB41L3, EPDR1, EPSTI1, ERBB3, ERBIN, ERRFI1, ESYT3, ETFDH, F10, F11R, F3, F5, F8A1, FAM162A, FAM234A, FAM3A, FANCL, FAS, FBLN1, FCER1G, FCGR2B, FCN2, FES, FGB, FGR, FIP1L1, FKBP1A, FKBP4, FLCN, FLOT1, FLOT2, FLVCR1, FLVCR2, FMNL3, FMO4, FNDC1, FPGS, FRG1, FRMD4A, FRS2, FTL, FUCA1, FUCA2, FXYD6, FYN, FZD4, GAA, GABARAPL2, GADD45GIP1, GALC, GALNS, GALNT2, GAPDH, GBA1, GBP2, GCLM, GCNT1, GET4, GFM2, GGPS1, GGT1, GIGYF1, GIT2, GLA, GLB1, GLB1L, GLIPR1, GLS, GM2A, GMFG, GMPS, GNA11, GNA13, GNA15, GNAI2, GNAI3, GNAQ, GNAS, GNB1, GNB2, GNB4, GNG12, GNG2, GNS, GOLGA1, GOLT1B, GORASP1, GPD2, GPNMB, GPR84, GPRC5A, GPSM3, GRK6, GSAP, GTF2E1, GUSB, GYG1, H1-0, H1-2, H1-3, H2AC12, H2AC25, H3C15, HACL1, HARS2, HAX1, HBE1, HCCS, HCST, HDHD5, HERC6, HEXA, HEXB, HILPDA, HK2, HK3, HMGCL, HMOX1, HNRNPAB, HNRNPDL, HNRNPH2, HNRNPH3, HNRNPUL1, HOOK3, HPS1, HPS4, HRAS, HS2ST1, HSD17B10, HSDL1, HSP90AB1, HSPB1, HTRA2, HYCC1, HYCC2, IDH3B, IDH3G, IDO1, IDUA, IER3, IFI30, IFI44L, IFIH1, IFIT2, IFIT3, IFNGR1, IFT88, IGSF6, IL10RB, IL16, IL1A, IL1B, IL23A, IL27, IL2RA, ILKAP, IMMT, IMPA1, INSR, IPO13, IPO7, IRAK2, ISG15, ISOC2, IST1, ITGA4, ITGA5, ITGAE, ITGAL, ITGAV, ITGB1, ITGB2, ITGB5, ITSN1, ITSN2, JAG1, JAK1, JAK2, JUP, KATNAL2, KBTBD11, KCNAB2, KDM5C, KIAA0513, KIDINS220, KMO, KNG1, KRT1, KRT10, KRT18, KRT2, KRT5, KRT73, KRT75, KRT77, KRT8, KXD1, LACTB, LAMB1, LAMP2, LAMTOR2, LAMTOR3, LARP4, LEMD2, LETM1, LGALS1, LGALS3, LGALS8, LIPA, LLGL2, LMAN1, LMNA, LMNB1, LMNB2, LONP2, LRBA, LRPPRC, LRRC25, LRRC75A, LRRC8A, LRRC8C, LRRC8D, LRRFIP1, LSM12, LSM4, LSM6, LTB4R, LTF, LUC7L3, LYN, LYPLA1, LYSMD2, M6PR, MACROH2A1, MAD1L1, MAIP1, MAN1B1, MAN2A2, MAN2B1, MANBA, MAP1LC3B, MAP3K20, MAPK15, MARCKS, MARCKSL1, MAVS, MCEMP1, MCM2, MCM7, MCOLN3, MEMO1, MFAP1, MFAP3, MFGE8, MFSD12, MIF, MMP14, MMUT, MOB4, MON1A, MORC3, MPC2, MPDU1, MPP1, MPV17, MRC1, MRE11, MREG, MRPL15, MRPL16, MRPL18, MRPL34, MRPL37, MRPL38, MRPL43, MRPL9, MRPS10, MRPS21, MRPS22, MRPS25, MRPS26, MRPS27, MRPS34, MT-ATP8, MT-CO3, MTCH1, MTCH2, MTFP1, MTHFS, MTX1, MTX3, MX1, MYG1, MYO1C, MYO1D, MYO1E, MYO1G, MYOF, MYORG, NAAA, NAGA, NAGLU, NAMPT, NAP1L4, NAPSA, NBR1, NCOA4, NCOA7, NCSTN, NDST1, NDUFA1, NDUFA11, NDUFA13, NDUFA2, NDUFA6, NDUFA7, NDUFA8, NDUFA9, NDUFAB1, NDUFAF2, NDUFAF3, NDUFB1, NDUFB10, NDUFB11, NDUFB2, NDUFB3, NDUFB4, NDUFB5, NDUFB7, NDUFB8, NDUFC2, NDUFS1, NDUFS2, NDUFS3, NDUFS5, NDUFS7, NDUFS8, NDUFV1, NDUFV2, NECTIN2, NEDD9, NEK9, NEMF, NEMP1, NENF, NEU1, NFS1, NFU1, NIFK, NIPBL, NIPSNAP3A, NLRP3, NNT, NOLC1, NOTCH1, NPC1, NPC2, NPTN, NRAS, NRM, NRP2, NT5C3A, NUDT19, NUDT3, NUP107, NUP133, NUP160, NUP188, NUP205, NUP210, NUP214, NUP35, NUP37, NUP43, NUP54, NUP88, NUP93, NXF1, OAS1, OCIAD1, OCSTAMP, OLR1, OPA1, ORMDL3, OSBPL1A, OSTM1, OVGP1, P2RX4, P2RX7, P4HA1, P4HA2, PAK1, PARG, PBDC1, PCCA, PCK2, PCNP, PCNX3, PDCD1LG2, PDCD5, PDE12, PDE4DIP, PDHB, PDK1, PDXP, PELO, PEX14, PEX3, PFDN6, PFKP, PGAM5, PHB1, PHB2, PHF6, PI4K2A, PI4K2B, PI4KA, PIAS1, PIEZO1, PIGQ, PIK3C2A, PIR, PKP1, PLAU, PLAUR, PLBD1, PLBD2, PLD1, PLD2, PLD3, PLEKHB2, PLEKHO1, PLGRKT, PLIN3, PLSCR1, PLSCR3, PLTP, PLXNA2, PLXNB2, PLXNC1, PLXND1, PML, PMPCA, PMS1, PNPT1, POLE3, POLR2E, POLR2F, POLR2H, POU2F1, PPHLN1, PPP1R3D, PPP4R3A, PPT1, PPTC7, PRCP, PRDX4, PREPL, PRKCB, PRKCQ, PRNP, PRODH, PRPF31, PRPS1, PSEN1, PSMD1, PSME1, PSME2, PSMG4, PSTPIP2, PTAFR, PTGES, PTGES2, PTGS2, PTPRA, PTPRC, PTPRCAP, PTPRE, PTPRO, PTTG1IP, PUF60, PVR, PXDC1, RAB23, RAB31, RAB35, RAB39A, RAB3C, RAB3IL1, RAB42, RAB5B, RAB7B, RAB8B, RAB9A, RABIF, RAC2, RAD50, RALA, RALB, RAP2A, RAP2C, RAPH1, RASA3, RAVER1, RBM4, RCN2, RDH13, RDH14, RECQL, RELL1, RER1, RETREG2, RFTN1, RGS10, RHCG, RHOB, RHOG, RHOT1, RIDA, RNASEK, RNASET2, RNF123, RNF149, RNF19A, RNF222, ROGDI, RORA, RP2, RPL11, RPL13A, RPL15, RPL18, RPL18A, RPL22, RPL23A, RPL30, RPL39, RPL7, RPLP0, RPS13, RPS19, RPS26, RPSA, RRAS, RRP1B, RTRAF, RUFY3, RUVBL1, S100A14, S100A6, SAMHD1, SAMM50, SAP30BP, SAR1A, SARM1, SARS2, SART1, SAYSD1, SCAMP5, SCARB1, SCARB2, SCO1, SCO2, SCPEP1, SCRIB, SDC2, SDHA, SDHB, SDS, SELENOT, SERINC1, SERINC3, SERINC5, SERPINA1, SERPINB12, SERPINB2, SET, SETX, SF3B1, SFXN1, SFXN3, SFXN5, SGSH, SH3BGRL3, SIAE, SIGMAR1, SIKE1, SIRPA, SIT1, SKAP2, SKIC2, SLAMF6, SLAMF7, SLC11A2, SLC12A6, SLC12A7, SLC12A9, SLC16A1, SLC16A6, SLC16A7, SLC17A5, SLC1A3, SLC1A5, SLC20A1, SLC22A3, SLC23A2, SLC25A10, SLC25A11, SLC25A12, SLC25A13, SLC25A20, SLC25A22, SLC25A24, SLC25A28, SLC25A3, SLC25A36, SLC25A4, SLC25A6, SLC26A11, SLC26A2, SLC26A6, SLC29A3, SLC2A6, SLC2A8, SLC30A1, SLC30A9, SLC31A1, SLC34A2, SLC38A7, SLC39A14, SLC3A2, SLC43A2, SLC43A3, SLC46A2, SLC49A4, SLC4A2, SLC4A7, SLC66A2, SLC6A6, SLC7A11, SLC7A5, SLC7A6, SLC8A1, SLC9A1, SLC9A6, SLC9A8, SLC9A9, SLCO2B1, SMAP1, SMARCE1, SMC3, SMCHD1, SMIM20, SMPD1, SMPD4, SMPDL3A, SMPDL3B, SMU1, SNAP23, SNRNP40, SNRNP70, SNRPA, SNRPG, SNX11, SNX33, SON, SORD, SP140, SPCS2, SPG21, SPRED1, SPTBN1, SQOR, SQSTM1, SRA1, SRR, SRSF7, SSR1, SSR4, SSRP1, SSU72, ST14, ST3GAL1, ST3GAL6, ST6GAL1, STARD3, STARD3NL, STARD7, STAT1, STEAP4, STIP1, STK11IP, STK16, STK17B, STK25, STOM, STOML2, STRADA, STX12, STX2, STX4, STXBP2, STXBP3, STXBP5, SULF1, SUMO2, SUN1, SUN2, SUPT16H, SURF1, SYNE3, TAB1, TAGLN, TAMM41, TARBP1, TARDBP, TBC1D22A, TBC1D9, TCIRG1, TESC, TGFB1, TGFBR1, TGM2, TIMM10, TIMM10B, TIMM21, TIMM29, TLE3, TLR2, TLR7, TLR8, TM4SF19, TM7SF3, TMCO1, TMED10, TMED9, TMEM106A, TMEM126A, TMEM175, TMEM185B, TMEM192, TMEM201, TMEM63A, TMEM70, TMLHE, TMOD3, TMX4, TNF, TNFAIP2, TNFAIP3, TNIP1, TOMM20, TOMM22, TOMM40, TOMM5, TOMM70, TOP1, TOR1A, TOR1AIP1, TPCN2, TPD52, TPPP3, TPR, TPST1, TPT1, TRABD, TRAP1, TREH, TRIM3, TRMT1, TRPV2, TSPAN14, TSPAN31, TSPOAP1, TSR2, TTC39B, TTC7B, TTYH2, TUBA4A, TUBA8, TUBB, TUBB2A, TUBB6, TUFM, TXNIP, TYK2, UBA7, UBAP2L, UBE2D1, UBE2D2, UBE2G2, UBE2L6, UBL3, UNC93B1, UPP1, UQCR10, UQCRB, UQCRC2, UQCRQ, VAMP7, VCAM1, VDAC1, VDAC2, VDAC3, VIM, VLDLR, VPS13D, VPS35, VTI1B, WDR12, WDR18, WDR5, WRN, XAF1, XPR1, YIPF6, YPEL5, ZBP1, ZC3H14, ZC3H7B, ZDHHC18

Column: ppat.1014573.s016.xlsx-ASFV_EvsMock_E-Gene_name
Genes (928): A4GALT, ABCB10, ABCB8, ACAA1, ACAD8, ACAT1, ACD, ACOD1, ACOT13, ACOX1, ACP4, ACSF2, ACSL1, ACSL4, ACSL5, ACSL6, ACSS1, ACSS2, ACTA2, ACTG2, ADAM15, ADAP1, ADCY4, ADCY7, ADGRG3, ADISSP, ADNP, ADPRS, AFG3L2, AGA, AGK, AGPAT1, AGPS, AGTRAP, AHCY, AHNAK2, AIFM1, AK6, AKR7A2, AKT1, ALDH18A1, ALDH2, ALDH3B1, ALDOC, ALKBH5, ALOX15, ALOX5AP, ANO8, ANP32E, ANPEP, AP1S3, AP3M1, AP4S1, APOB, APOO, ARB2A, ARFRP1, ARID1A, ARID1B, ARL11, ARMCX3, ARPC5, ARPC5L, ATAD1, ATAD3A, ATIC, ATP10A, ATP1A2, ATP1A4, ATP2B1, ATP2B4, ATP5F1A, ATP5F1C, ATP5F1D, ATP5MF, ATP5MG, ATP5MK, ATP5PB, ATP5PD, ATP6AP1, ATP6V0A1, ATP6V1G3, AUH, AVL9, AZU1, B2M, B3GNT2, B3GNT3, B4GALT3, B4GALT5, BAG1, BAK1, BANF1, BCAS2, BCKDHA, BCL2A1, BCL2L13, BCL7A, BICD2, BLVRB, BOD1L1, BPHL, BRD3, BST1, BTF3, C18orf32, C1D, C1GALT1, C1QA, C1QC, C5, CA3, CA4, CAMK1D, CANT1, CAPNS1, CAPZA2, CARD19, CASP6, CAV1, CAVIN1, CBR3, CCAR1, CCAR2, CCDC134, CCDC51, CCDC90B, CD177, CD180, CD36, CD46, CD69, CD86, CDC42EP2, CDC42EP3, CEBPZOS, CEMIP, CEP250, CEP43, CETN2, CHCHD1, CHCHD3, CHD1, CHD4, CHDH, CHERP, CHIA, CHIC2, CHMP2B, CHMP5, CHP1, CHPF2, CHPT1, CHST3, CHSY1, CLEC5A, CLPP, CMAS, CNNM3, CNOT2, CNRIP1, COA3, COA6, COQ8B, COQ9, COX14, COX17, COX4I1, COX5A, COX5B, COX6B1, COX6C, COX7A2, COX7A2L, COXFA4, CPD, CPM, CPNE2, CPPED1, CPQ, CPSF3, CRAT, CREG1, CRYAB, CRYL1, CSF2RA, CSTB, CSTF2T, CTBP1, CTNNBL1, CTSK, CTSO, CTTN, CWC15, CYB5B, CYC1, DAD1, DCAF11, DCAF8, DCN, DCP1A, DCXR, DDT, DDX3X, DDX54, DECR1, DERL1, DFFA, DHDH, DHRS1, DHRS7B, DHX36, DIPK2A, DNAJB4, DNAJC11, DNM2, DTD1, DUSP23, DUSP28, DYNLRB1, ECHS1, ECM1, ECSIT, EFHD2, EGFR, EHD1, EHD2, EIF2S1, EIF4H, EIF5A, EIF6, ELAC2, ELAVL1, ELOB, ELOVL1, EMC10, EMC2, EMC3, EMC4, EMC6, ENPP4, ENPP5, ENPP6, ENTPD7, ENY2, EP400, EPB41L1, EPCAM, EPDR1, EPG5, ERBB3, ERGIC2, ERGIC3, ERH, ERO1A, ERP29, ESD, ESYT3, ETFA, ETFB, ETFDH, ETHE1, ETV6, EXOC6, EXOSC10, F10, F5, FAM162A, FAM20C, FAM234A, FAM25A, FAM3A, FAM3C, FAM50A, FANCA, FANCL, FAS, FBL, FBRSL1, FCAR, FCN2, FCSK, FDXR, FEN1, FIS1, FKBP1A, FLVCR2, FN1, FNDC1, FNDC3A, FNDC3B, FOXK1, FRMD4A, FUBP1, FUCA1, FURIN, FUT4, FUT8, G3BP1, GABPA, GALK2, GALNT1, GALNT10, GALNT2, GALNT6, GARS1, GATAD2A, GATB, GBA1, GBP2, GCDH, GCKR, GCNT1, GDE1, GDPD1, GFPT2, GGT1, GHITM, GIGYF2, GLB1, GLCE, GLIPR1, GLRX, GLRX5, GM2A, GMEB2, GMFG, GNA13, GNAI1, GNAI2, GNB4, GNG2, GNPNAT1, GOLM1, GOLT1B, GORASP1, GORASP2, GPD2, GPNMB, GPR171, GPS2, GPSM3, GSKIP, GSTZ1, GTF2I, HAPLN1, HBE1, HDHD2, HDHD3, HEBP1, HGH1, HIBADH, HIKESHI, HILPDA, HIPK2, HK3, HM13, HMBS, HNMT, HNRNPA1, HNRNPA3, HNRNPF, HNRNPH1, HNRNPM, HP1BP3, HPF1, HS2ST1, HSDL1, HSPB1, HSPB6, HYAL1, ICAM3, IDH3A, IDUA, IER3IP1, IFI30, IFT88, IGBP1, IKZF1, IL23A, IMMT, IMPA1, INPPL1, INTS12, INTS13, IPO5, IPO7, IRAK3, IRF2BP2, IRF8, IRF9, ISCA2, ISG15, ISOC2, ISY1, ITGA2, ITGB3, ITGB5, ITGB8, ITPA, ITPRIPL2, IVD, KAT8, KCNAB2, KCNN4, KDM1A, KDM2A, KDM3A, KDM5D, KDSR, KHSRP, KIAA2013, KIF13B, KLF5, KMO, KNG1, KPNA3, KRT1, KRT19, KRT2, KRT75, KRT77, KRT8, LACTB2, LAGE3, LARP1, LETM1, LGALS9, LLGL1, LMAN1, LMNA, LOXL1, LRRC25, LRRC8C, LRRC8D, LRRFIP1, LSM2, LSM6, LTB4R, LTF, LXN, LY75, LYAR, LYN, M6PR, MAL2, MAN1A1, MAN1B1, MAN2A1, MAN2A2, MAN2B1, MANEA, MAP1LC3B, MAT2A, MAT2B, MATR3, MCEE, MCM5, MCOLN1, MCU, MDH2, MEAK7, MECR, MED18, MED20, METTL9, MFGE8, MGAT2, MGAT5, MGST1, MIF, MLST8, MMGT1, MOB1B, MPO, MPP1, MPV17, MPZL1, MRC1, MREG, MRPL12, MRPL13, MRPL15, MRPL23, MRPL30, MRPL43, MRPL9, MRPS18B, MRPS28, MRPS35, MRTO4, MT-ATP8, MT-CO3, MT-ND3, MT-ND5, MTAP, MTCH1, MTFR1L, MTHFD2, MTIF3, MTX1, MVD, MVK, MVP, MX1, MYH6, MYLK, MYO1D, MYO1G, NADK2, NAGLU, NANP, NASP, NAT10, NAXD, NCBP2, NCK1, NCOA4, NDRG2, NDUFA1, NDUFA10, NDUFA11, NDUFA12, NDUFA13, NDUFA5, NDUFA7, NDUFA8, NDUFA9, NDUFAB1, NDUFAF3, NDUFB1, NDUFB10, NDUFB11, NDUFB2, NDUFB3, NDUFB4, NDUFB5, NDUFB6, NDUFB7, NDUFB8, NDUFB9, NDUFC2, NDUFS1, NDUFS2, NDUFS3, NDUFS5, NDUFS6, NDUFS7, NDUFS8, NDUFV1, NNT, NOAZFP, NONO, NOTCH1, NPEPL1, NPTN, NQO1, NRF1, NT5C, NTPCR, NUDT5, NUMA1, NUP153, NUP37, OCIAD1, OCSTAMP, ODR4, OLFM1, ORAI3, OSBPL8, OSGEP, OSTM1, OVGP1, OXCT1, P2RX7, PABPN1, PADI2, PAPSS2, PARK7, PBRM1, PCBP1, PCNX3, PCTP, PDCD1LG2, PDCD5, PDE3B, PDHA1, PDP1, PDXK, PDZD8, PECR, PEX19, PFN1, PGAM5, PGP, PGPEP1, PHB1, PHB2, PHYH, PIEZO1, PIGO, PIR, PISD, PLA2G2D, PLA2G7, PLD1, PLD2, PLG, PLGRKT, PLTP, PMVK, PNN, PODN, POLM, POLR2A, POMT2, PPA2, PPBP, PPIH, PPOX, PPP1R8, PPP4R3A, PRDX4, PRDX5, PRELP, PRODH, PRPF3, PRPSAP1, PRR14, PRRC1, PSMA6, PSMA7, PSME2, PSPC1, PTBP1, PTGR1, PTPRO, PVR, PYCARD, PYCR2, RAB11FIP1, RAB39A, RAB3C, RAB42, RAB5B, RAB7A, RAC2, RAE1, RALY, RAP1GAP2, RAP2C, RAPH1, RASAL2, RAVER1, RBBP8NL, RBM10, RBM15, RBM17, RBM39, RBM5, RBPMS, RCAN1, RCAN3, RCOR1, RELL1, RETN, RETSAT, RFC4, RGS10, RGS14, RHOG, RHOH, RHOT1, RIMOC1, RNF2, RNF214, RNF5, RPA2, RPL10, RPL13, RPL14, RPL15, RPL18, RPL18A, RPL26, RPL27A, RPL3, RPL36, RPL39, RPL5, RPL6, RPL7, RPLP0, RPLP2, RPRD1B, RPS10, RPS12, RPS17, RPS19, RPS20, RPS6KA4, RPS6KB1, RRAGD, RRP1B, S100A12, S100A6, S100A8, S100A9, S1PR2, SAE1, SAMM50, SAR1A, SAR1B, SARM1, SAYSD1, SCARB1, SCN2A, SCO1, SCO2, SCRIB, SDE2, SDF2L1, SDHA, SDS, SEC61A1, SEC61B, SEC62, SELENOH, SELENOO, SELENOT, SEMA4A, SEPHS1, SEPHS2, SEPTIN11, SEPTIN4, SERPINC1, SERPINF2, SF3A1, SFPQ, SFXN1, SFXN3, SFXN5, SH3BGRL, SIGIRR, SIKE1, SLAMF6, SLC11A2, SLC12A4, SLC16A3, SLC17A5, SLC25A1, SLC25A10, SLC25A11, SLC25A12, SLC25A13, SLC25A20, SLC25A22, SLC25A24, SLC25A28, SLC25A3, SLC25A36, SLC25A4, SLC25A44, SLC25A6, SLC26A11, SLC26A2, SLC29A3, SLC2A1, SLC2A5, SLC2A6, SLC2A8, SLC30A9, SLC35B2, SLC35E1, SLC41A2, SLC43A2, SLC45A3, SLC66A2, SLC7A1, SLC7A11, SLC8A1, SLC9A1, SLC9A8, SLCO2B1, SMAP1, SMARCA4, SMARCC2, SMIM20, SMPDL3A, SNIP1, SNTB1, SNU13, SNX16, SNX18, SOAT1, SPP1, SPRYD4, SQOR, SQSTM1, SRGN, SRPRB, SRSF5, SSR1, SSR4, ST14, ST3GAL1, ST3GAL6, ST6GAL1, STARD3, SUCLG1, SUCLG2, SUMO1, SUPT4H1, SURF1, SURF4, SUSD3, SUSD6, SYAP1, TANGO2, TAP1, TAP2, TARBP1, TBC1D14, TBC1D4, TBCC, TCN1, TEP1, TGFB1, TGM2, TGM3, THY1, TIA1, TIMM17B, TIMM21, TIMM29, TIMM44, TIMM50, TIMM8B, TIMP2, TLR7, TLR8, TM4SF19, TM9SF1, TM9SF3, TM9SF4, TMCO1, TMED1, TMED7, TMEM101, TMEM126A, TMEM129, TMEM151B, TMEM160, TMEM168, TMEM201, TMEM223, TMEM230, TMEM231, TMEM70, TMSB10, TMX2, TNFAIP2, TOE1, TOMM20, TOMM22, TOMM40, TOMM5, TOMM70, TOR1AIP2, TP53RK, TPST1, TRABD, TRAF1, TREH, TRIM52, TRMT112, TSFM, TSLIG1, TSPAN13, TSPAN31, TTC1, TTC7B, TTL, TXNDC17, TXNRD2, U2SURP, UBA2, UBAP2L, UBE2G1, UBE2G2, UBE2I, UBL3, UBL7, UQCR10, UQCRB, UQCRC1, UQCRC2, UQCRFS1, UQCRQ, USF2, VAMP5, VANGL1, VCAN, VDAC1, VDAC2, VKORC1, VLDLR, VPS25, VPS35, VPS39, WARS2, WDR4, WDR73, XPR1, YEATS4, YIPF4, YIPF6, YTHDF3, ZC3H7A, ZC3HC1, ZDHHC17, ZGPAT, ZHX2, ZMPSTE24, ZNF326, ZNF787, ZNRD2, ZW10

Column: ppat.1014573.s016.xlsx-ASFV_EvsASFV-Gene_name
Genes (1408): A4GALT, AAAS, AARS2, AARSD1, ABCB6, ABCC1, ABCC3, ABCC5, ABCD4, ABHD10, ABHD17B, ABHD4, ACAA1, ACAA2, ACAD10, ACAD8, ACADL, ACADS, ACADSB, ACAN, ACAT1, ACD, ACIN1, ACOT7, ACOT8, ACOT9, ACOX1, ACP1, ACP2, ACP4, ACP6, ACSF2, ACSF3, ACSL1, ACSS1, ACSS2, ACTBL2, ACTL6A, ADA2, ADAM10, ADAT1, ADCY1, ADD1, ADGRE1, ADK, ADPRS, ADSS2, AGA, AGER, AGFG1, AGPAT3, AGTRAP, AHCTF1, AHCY, AIP, AK2, AK4, AK6, AKT1, AKT2, ALB, ALDH18A1, ALDH2, ALDH6A1, ALG14, ALG9, ALKBH5, ALOX5, ALPK1, ANKRD10, ANKRD39, ANKS1A, ANP32E, AOAH, AP1G1, AP4S1, APAF1, APH1A, API5, AQP3, AQR, ARB2A, ARCN1, ARFRP1, ARHGAP1, ARHGAP4, ARID1A, ARL5B, ARL6IP5, ARMC1, ARNT, ARPC5L, ARRDC3, ARRDC4, ARSA, ARSB, ASAH1, ASMTL, ATP11C, ATP13A2, ATP1A2, ATP1B1, ATP1B3, ATP5ME, ATP5PF, ATP6V0A2, ATP6V0D1, ATP6V1E1, ATRAID, ATXN2, ATXN2L, ATXN3, B2M, B3GALT4, B4GALT5, BANF1, BAZ1A, BCAS2, BCKDHA, BCL2L12, BCLAF1, BECN1, BEND7, BLOC1S4, BLTP1, BOD1L1, BOLA3, BOP1, BPHL, BRD3, BRD4, BRK1, BTAF1, C18orf32, C1D, C1QC, C2CD5, C4A, C9orf72, CA3, CA4, CALCOCO2, CALD1, CALHM6, CALM3, CAMK1, CAMK1D, CAMLG, CAP2, CAPG, CAPN1, CAPN15, CAPRIN1, CARHSP1, CARMIL1, CARS2, CASP6, CASP8, CAT, CAV1, CAVIN1, CBFB, CBX1, CBX5, CCAR1, CCAR2, CCDC124, CCDC91, CCL8, CCPG1, CCR1, CCT2, CD14, CD274, CD2BP2, CD300A, CD300LF, CD40, CD59, CD63, CD74, CD86, CD9, CDA, CDC37, CDC40, CDC42EP2, CDC5L, CDC73, CDCP1, CDIPT, CDK4, CDKL2, CDSN, CEBPB, CELF1, CELF2, CEP250, CEP43, CETN2, CGAS, CHCHD1, CHD1, CHD4, CHIA, CHIC2, CHML, CHMP2B, CHMP3, CHMP4A, CHMP5, CHMP7, CHORDC1, CHSY1, CHTOP, CIAO3, CLCN7, CLDND1, CLEC2D, CLEC4E, CLEC5A, CLINT1, CLN5, CLPP, CLPX, CLTA, CMPK1, CMTM6, CNBP, CNIH4, CNNM4, CNOT2, CNOT3, CNOT4, CNRIP1, COMMD7, COPE, COPS4, COPS5, COPS6, COPS7A, COPS8, COPZ1, COQ3, COQ8B, COQ9, CPB2, CPEB4, CPM, CPNE1, CPQ, CPSF3, CPSF4, CRAT, CRLF3, CROCC, CROT, CRTC3, CRYBG1, CRYL1, CSF1, CSF1R, CSF2RB, CSNK1G3, CSTF2, CSTF2T, CTBP1, CTBP2, CTDP1, CTDSPL, CTNNBL1, CTPS1, CTPS2, CTSA, CTSB, CTSD, CTSF, CTSK, CTSL, CTSV, CTSZ, CUX1, CXCL16, CXCL8, CYBRD1, CYLD, CYP1B1, CYP7A1, DAAM1, DAD1, DAP3, DAZAP1, DBT, DCAF11, DCAF17, DCAF7, DCN, DCP1A, DCTN2, DCUN1D3, DDRGK1, DDX19A, DDX20, DDX39B, DDX42, DDX51, DDX54, DDX59, DECR1, DEF8, DEGS1, DEK, DERPC, DFFA, DHFR, DHRS4, DLGAP4, DMAC2L, DNAJA3, DNAJC3, DNAJC9, DNASE1L1, DNM2, DOHH, DOK3, DPAGT1, DPH2, DPM3, DPP7, DPY30, DPYSL2, DR1, DRAM2, DRAP1, DSP, DTYMK, DUS2, DUSP12, DUSP23, DUSP28, DUSP3, DYNC1LI2, DYRK1A, EBP, ECHDC2, ECHS1, ECI2, EDC4, EDF1, EDN1, EED, EEF1AKMT1, EEF1AKMT2, EEF1B2, EEF1D, EEF1E1, EEF1G, EEPD1, EFHD2, EFR3A, EFTUD2, EHD2, EHHADH, EIF2AK3, EIF2B1, EIF2S1, EIF3C, EIF3F, EIF3H, EIF3I, EIF3K, EIF4A1, EIF4A2, EIF4A3, EIF4H, ELAC2, ELAVL1, ELOB, ELOVL1, ELP1, EMC3, EMG1, ENOPH1, ENPP5, ENTPD7, ENY2, EP300, EP400, EPB41L1, EPB41L3, EPCAM, EPDR1, EPG5, ERAP1, ERC1, ERGIC3, ERH, ERLEC1, ERO1A, ERRFI1, ESD, ETFA, ETFB, ETHE1, ETV6, EVI5, EXOC4, EXOC5, EXOC6, EXOSC10, F3, F5, F8A1, FAM120B, FAM241A, FAM25A, FAM50A, FANCA, FANCL, FAR1, FAS, FASTKD4, FBL, FBRSL1, FBXL20, FBXO28, FCER1G, FDXR, FECH, FEN1, FGB, FGR, FH, FIP1L1, FIS1, FKBP1A, FLOT2, FMNL3, FMR1, FN1, FNDC3A, FOXK1, FOXRED1, FRS2, FTL, FUBP1, FUCA1, FUCA2, FURIN, FXR1, FXYD6, FYCO1, FYN, FZD4, G3BP1, G3BP2, GAA, GABARAPL2, GABPA, GALC, GALK1, GALK2, GALNS, GALNT2, GALNT6, GAPDH, GARS1, GATAD2A, GATD3, GBA1, GCC1, GCC2, GCDH, GCKR, GET3, GFM1, GFPT2, GGA2, GGA3, GGH, GGTA1, GIGYF1, GIGYF2, GLA, GLB1, GLB1L, GLMN, GLRX, GLRX3, GLRX5, GLS, GLYR1, GMEB2, GMFG, GMPS, GNA13, GNA15, GNAQ, GNAS, GNB2, GNG12, GNS, GOLGA4, GOLGB1, GOSR1, GPD1, GPD1L, GPKOW, GPN1, GPR171, GPR84, GPX1, GRHPR, GRPEL1, GSAP, GSDMD, GSPT1, GSTK1, GSTZ1, GTF2E1, GTF2I, GUSB, GYG1, GZMH, H1-0, H1-2, H1-3, H2AC25, H3C15, HACL1, HAL, HARS2, HCAR2, HDAC1, HDHD2, HDHD5, HEBP1, HEXA, HEXB, HGH1, HIBADH, HIBCH, HIKESHI, HILPDA, HM13, HMBS, HMGB1, HMGB2, HMGCL, HNMT, HNRNPAB, HNRNPD, HNRNPDL, HNRNPF, HNRNPH1, HNRNPH2, HNRNPH3, HNRNPK, HNRNPM, HOGA1, HP1BP3, HPF1, HS2ST1, HSD17B10, HSD17B4, HSDL2, HSPA9, HSPB1, HSPB6, HSPD1, HTRA2, HYCC1, IARS2, ICAM3, IDH3A, IDH3B, IDH3G, IDO1, IER3, IER3IP1, IFI35, IFIT2, IFIT3, IFNGR1, IFT20, IFT88, IGBP1, IGSF8, IKZF1, IL10RB, IL16, IL1A, IL1B, IL1RAP, IL23A, IL27, IL2RA, ILKAP, INSR, INTS11, INTS12, INTS13, IP6K1, IRAK2, IRAK3, IRAK4, IRF2BP2, IRF8, IRF9, ISCA2, ISOC2, IST1, ISY1, ITGA5, ITGAL, ITGAV, ITGB1, ITGB3, ITGB8, ITM2C, ITPA, ITSN1, IVD, JAG1, JUP, KAT8, KATNA1, KATNAL2, KDM1A, KDM2A, KDM3A, KDM5C, KHSRP, KIDINS220, KIF13B, KLF5, KPLCE, KRT1, KRT10, KRT18, KRT19, KRT2, KRT3, KRT5, KRT73, KRT75, KRT77, KYAT3, LACTB, LAGE3, LAMP2, LAMTOR2, LAT2, LEMD2, LEMD3, LGALS8, LGALS9, LIPA, LMAN2L, LMF1, LMNA, LMNB1, LMNB2, LONP1, LPXN, LRRC47, LRRC7, LRRC8A, LSM12, LSM2, LUC7L2, LY75, LY9, LYPLA1, LYPLA2, LYRM4, LYRM9, LYSMD2, M6PR, MACROH2A1, MAD1L1, MAL2, MAN2B1, MANBA, MANEA, MAP3K20, MAPK15, MAPKAPK3, MARCKS, MARCKSL1, MARS2, MAT2A, MAT2B, MATR3, MCEE, MCEMP1, MCM2, MCM5, MCM7, MCOLN1, MCOLN3, MCUB, MDH2, MDN1, MDP1, ME2, ME3, MECR, MED15, MED18, MED20, MEMO1, MERTK, MFAP1, MFSD12, MGLL, MGST1, MICOS13, MIF, MLST8, MMP14, MMUT, MNAT1, MOB1B, MOB4, MPDU1, MPI, MPZL1, MRAS, MRE11, MRPL12, MRPL13, MRPL16, MRPL3, MRPL30, MRPL34, MRPL37, MRPL39, MRPS10, MRPS18B, MRPS24, MRPS25, MRPS26, MRPS27, MRPS28, MRPS34, MST1R, MT-ATP8, MTA2, MTAP, MTERF4, MTHFD2, MTHFS, MVD, MVP, MX1, MYADM, MYH6, MYLK, MYO1C, MYO1D, MYO1E, MYOF, MYORG, N4BP1, NAA10, NADK2, NAGA, NAMPT, NANP, NANS, NAP1L1, NAP1L4, NAPSA, NASP, NAT10, NAXD, NCBP2, NCK1, NCOA5, NCSTN, NDFIP1, NDFIP2, NDRG2, NDUFAF1, NDUFAF7, NDUFS6, NDUFS8, NDUFV3, NENF, NEU1, NFS1, NFU1, NHLRC2, NHLRC3, NIPBL, NIPSNAP3A, NLE1, NLN, NME3, NMI, NONO, NPC2, NPEPL1, NPM1, NRF1, NRP1, NRP2, NSUN2, NT5C, NT5C3A, NTPCR, NUDT19, NUDT5, NUMA1, NUP107, NUP153, NUP155, NUP160, NUP188, NUP205, NUP210, NUP214, NUP35, NUP37, NUP50, NUP54, NUP85, NUP88, NUP93, NUP98, NXF1, OCSTAMP, ODR4, OGA, OGT, OLR1, ORMDL2, ORMDL3, OSBPL1A, OSBPL8, OSGEP, OSTF1, P2RX4, P4HA1, PABPC4, PABPN1, PADI2, PAF1, PAFAH1B1, PAFAH1B3, PAG1, PANK4, PAPOLA, PAPSS1, PARG, PARK7, PBDC1, PBRM1, PC, PCBP2, PCCA, PCCB, PCK2, PCNA, PCNP, PCTP, PDE12, PDE4DIP, PDHA1, PDHB, PDK1, PDK3, PDP1, PDPR, PDS5A, PDXDC1, PECR, PEX14, PEX3, PFDN4, PFN1, PGD, PGP, PHF6, PHPT1, PHYH, PI4K2B, PIEZO1, PIP5K1A, PLAUR, PLBD2, PLCB2, PLD2, PLD3, PLEC, PLEKHB2, PLEKHM1, PLEKHO1, PLIN2, PLOD1, PLPP6, PLSCR1, PLSCR3, PLXNA1, PLXND1, PML, PMM2, PMPCA, PMPCB, PMS1, PMVK, PNKP, PNN, PNPT1, PODN, POLDIP2, POLE3, POLR2E, POLR2F, POLR2G, POLR2H, POMGNT1, POU2F1, PPA2, PPBP, PPIB, PPID, PPIH, PPIL3, PPME1, PPP1R11, PPP1R13L, PPP1R16A, PPP1R3D, PPP1R8, PPTC7, PPWD1, PRCP, PRDX5, PRELP, PREPL, PRKCD, PRKCE, PRKCH, PRKCQ, PRNP, PRPF19, PRPF31, PRPF39, PRPF4, PRPS1, PRPS2, PRPSAP1, PRPSAP2, PRR14, PRRC1, PSEN1, PSMD4, PSMD8, PSMD9, PSME3, PSMF1, PSPC1, PSTPIP2, PTAFR, PTBP1, PTGER4, PTGES, PTGS2, PTPA, PTPN11, PTPRA, PTPRC, PTPRE, PTPRO, PUF60, PURA, PVR, PYCARD, PYCR2, QDPR, RAB11FIP1, RAB21, RAB23, RAB31, RAB3D, RAB42, RAB8B, RABGGTA, RABIF, RABL3, RAD23B, RAE1, RALA, RALB, RALY, RANBP3, RANGAP1, RAP2A, RARS2, RAVER1, RBBP5, RBBP7, RBBP9, RBM10, RBM12, RBM17, RBM25, RBM39, RBM4, RBM5, RBMS1, RBPJ, RBPMS, RBX1, RCBTB2, RCOR1, RDH14, RECQL, REEP1, REEP3, RELL1, RER1, RETN, RETREG2, RETSAT, RFTN1, RGS10, RHCG, RHOB, RHOF, RHOH, RIDA, RILPL2, RMDN1, RNASE4, RNASEK, RNASET2, RNF13, RNF149, RNF19A, RNF19B, RNF2, RNF214, RNF222, RNF40, RNH1, RPA2, RPL22, RPL30, RPL31, RPL36, RPL39, RPLP2, RPRD1B, RPS10, RPS12, RPS13, RPS17, RPS23, RPS24, RPS26, RPS6KA4, RPS6KA5, RRAS, RRP9, RSL1D1, RSRC2, RTCA, RTCB, RTN4IP1, RTRAF, RUBCN, RUFY1, RUFY3, RUVBL1, RUVBL2, S100A12, S100A8, SAE1, SAMHD1, SAMSN1, SAP130, SAR1A, SAR1B, SARNP, SART3, SBDS, SCAF4, SCAMP1, SCAMP5, SCN2A, SCRIB, SDC2, SDE2, SDF2L1, SDSL, SEC61A1, SEC61B, SEMA4A, SENP3, SEPHS1, SEPTIN11, SEPTIN4, SERINC3, SERINC5, SERPINB12, SERPINB2, SERPINC1, SF1, SF3A1, SF3B1, SF3B4, SF3B6, SFPQ, SFTPA1, SH3GL1, SH3GLB2, SIN3A, SIRT5, SIRT6, SKAP2, SLAMF7, SLC11A1, SLC11A2, SLC12A4, SLC12A7, SLC12A9, SLC16A1, SLC16A3, SLC16A6, SLC1A5, SLC20A1, SLC22A3, SLC23A2, SLC25A17, SLC26A11, SLC26A2, SLC26A6, SLC29A3, SLC2A3, SLC2A5, SLC2A6, SLC30A5, SLC35B2, SLC35C1, SLC38A12, SLC38A7, SLC39A14, SLC43A3, SLC44A1, SLC45A3, SLC46A2, SLC49A4, SLC4A2, SLC4A7, SLC66A3, SLC7A1, SLC7A5, SLC7A6, SLC9A6, SLIRP, SMAP2, SMARCA4, SMARCA5, SMARCC2, SMARCE1, SMC3, SMCHD1, SMPD1, SMPD4, SMPDL3A, SMPDL3B, SMU1, SNF8, SNIP1, SNRPC, SNRPF, SNRPG, SNU13, SNW1, SNX11, SNX16, SOAT1, SON, SORD, SOS1, SP140, SPCS1, SPG21, SPP1, SPRED1, SPTBN1, SPTLC1, SRA1, SREK1, SRGN, SRM, SRRT, SRSF5, SRSF6, SSRP1, SSU72, ST3GAL6, STARD3NL, STEAP4, STK16, STK17B, STK25, STK26, STMN1, STRADA, STX11, STX2, STX6, STXBP1, STXBP2, STXBP3, SUCLA2, SUCLG1, SUCLG2, SULF1, SUMO1, SUMO2, SUN1, SUN2, SUPT16H, SUPT4H1, SURF4, SUSD3, SUSD6, SYAP1, SYMPK, SYNE2, SYNE3, SYPL1, TAB1, TAGLN, TAGLN2, TAP1, TARDBP, TARS2, TBC1D14, TBC1D2B, TBC1D4, TBC1D9, TBCB, TBL1X, TCERG1, TCN1, TERF2IP, THOC6, THUMPD1, THY1, TIGAR, TIMM29, TIMM44, TIMM8B, TIMP1, TLE3, TLR2, TM4SF19, TM7SF3, TM9SF1, TM9SF3, TM9SF4, TMBIM1, TMBIM6, TMEM106A, TMEM106B, TMEM120A, TMEM129, TMEM160, TMEM161B, TMEM168, TMEM185B, TMEM201, TMEM245, TMEM41A, TMEM63A, TMLHE, TMX2, TMX4, TNF, TNFAIP2, TNFAIP3, TNIP1, TOE1, TOLLIP, TOM1, TOMM22, TOMM34, TOMM5, TOPAZ1, TOR1A, TOR1AIP1, TOR1B, TP53RK, TPD52, TPMT, TPPP, TPPP3, TPR, TRA2B, TRAF1, TRAF3IP3, TRAP1, TRAPPC13, TREH, TRIM28, TRIM52, TRIP10, TRIP11, TRMT10C, TRMT112, TRMT1L, TRPV2, TSC22D4, TSFM, TSLIG1, TSLIG3A, TSLIG3B, TSPOAP1, TSR2, TST, TTL, TTLL12, TTLL3, TUBA4A, TUBG1, TUFM, TVP23B, TXNDC17, TXNIP, TYK2, UAP1L1, UBA2, UBA3, UBAP2, UBAP2L, UBE2D2, UBE2G1, UBE2H, UBE2I, UBE2L6, UBE2Q2, UBE2V2, UBFD1, UBL4A, UBL7, UBQLN1, UBQLN4, UBTD2, UBXN1, UCHL3, UGDH, UQCC2, USF2, USP14, USP39, USP6NL, VAMP5, VBP1, VCAM1, VCAN, VHL, VIM, VIPAS39, VLDLR, VPS13D, VPS25, VPS35L, VTI1B, VWA8, WARS2, WDR41, WDR5, WDR7, WDR73, WDR77, WDR82, XAB2, XAF1, XRCC1, XRCC5, XRCC6, XRN2, YAE1, YIPF4, YJU2, YLPM1, YTHDF2, YTHDF3, ZC3H13, ZC3H7A, ZC3H7B, ZC3HC1, ZCCHC8, ZDHHC18, ZDHHC5, ZDHHC6, ZFYVE26, ZGPAT, ZHX2, ZMPSTE24, ZNF326, ZNF787
